Paper: PMC5739755
Gene lists read by software from the paper's tables and supplementary files (Rummagene). Names were converted to human gene symbols, whatever the organism studied; row order is not kept.

Column: oncotarget-08-106551.nxml--Gene
Caption: selected (VEGFA, VEGFB, VEGFC, VEGFR2, VEGFR3, PRKAR1B, PDGFB, PDGFRA, PDGFRB, ABCB1, ABCG2, NR1/2, NR1/3, CYP3A**4**)  SNPs in genes related with angiogenesis or metabolism of antiangiogenics in RCCVEGFAVEGFBVEGFCVEGFR2VEGFR3PRKAR1BPDGFBPDGFRAPDGFRBrs11748255ABCB1ABCG2NR1/2NR1/3CYP3A4CYP3A5VHLIL-8IL-6
Genes (18): ABCB1, ABCG2, CXCL8, CYP3A4, CYP3A5, FLT4, IL6, KDR, NR1I2, NR1I3, PDGFB, PDGFRA, PDGFRB, PRKAR1B, VEGFA, VEGFB, VEGFC, VHL

Column: oncotarget-08-106551.nxml--GENE
Genes (15): ABCB1, ABCG2, CYP3A4, CYP3A5, FLT4, IL6, KDR, PDGFB, PDGFRA, PDGFRB, PRKAR1B, VEGFA, VEGFB, VEGFC, VHL
